Paper: PMC12039405
Source: Rummagene, which extracts columns of genes from supplementary tables. Genes are given as human symbols even where the study used another organism, and not in the table's order.

Column: IRNF_47_2486551.nxml-Table_6-Ensemble_ID; IRNF_47_2486551.nxml-Table_6-Gene
Genes (8): ACACB ANPEP KCNJ11 MGLL PRKAB1 RPS6KB1 SIRT1 STK11
